Paper: PMC9942821
Source: Rummagene, which extracts columns of genes from supplementary tables. Genes are given as human symbols even where the study used another organism, and not in the table's order.

Column: Table_1.docx-0-DEG
Caption: (30). We found 67 genes were down-regulated in three datasets ( Figure 1A ; **Table S1**)  Click here for additional data file
Genes (457): CYP3A43 MUC15 THRB MAOB BLNK SCUBE2 MREG GALNT5 LSM8 CLCA2 CYP3A5 KCNJ15 CNN3 ISL1 TIPARP SPATA16 SCNN1G TM4SF1 DMBT1 ACAT1 F10 KRT23 FOSB RBM20 LPAR6 F3 ZNF334 KRT78 GSTA4 SYNDIG1 ZNF426 SMPDL3A PDGFC DCLK1 GLTP ID4 AR PDZD2 MSMO1 OSM SFRP4 EPHX3 ECM2 TMEM40 DHRS1 TPRG1 SPRR2B KLF6 VAMP8 SHISA6 TP53I3 FUT3 ABCA12 PROM1 PKP3 TMEM45B PRAC1 PNLIPRP3 THSD4 PLBD1 BBOX1 SERPINB4 FGFBP1 BNIP3 ANXA13 SLCO2A1 TP53AIP1 SGMS1 FZD10 KRT13 PRRX1 LDOC1 A2ML1 CIMAP2 ME1 MXD1 KRT15 PELI1 KRT6A RAET1E FOLR1 GJA5 CCN6 PITX1 COL17A1 MSX1 PRSS27 IL1R2 PLD1 SCGB2A1 CCNG2 OLFM4 DKK1 CFD CBR4 SFTA2 KRT2 ARMCX1 ANXA1 ZNF185 RANBP9 TRIM29 BHLHE41 CMKLR2 OGN DSG1 CST6 CYP3A7-CYP3A51P SERPINB13 ECM1 ATP10B LCN2 GEM TMPRSS11B FSCN3 CDH22 CXCL14 PPL PAMR1 AHNAK2 PTGDS LAMB2 FCGBP SCGB1D2 EPB41L3 CLCA4 MYC TOB1 EMP1 PLLP LY6G6C CLTB HEBP2 EREG MAB21L3 PTK6 PIM1 RAPGEFL1 ALOX15B ZSCAN18 FLG SLURP1 CYP2C18 MYZAP PDLIM2 PLA2G4A CRISP3 ANKRD35 NAP1L2 CALML3 S100A12 MPZL2 ZG16B SPARCL1 HP ZNF439 CDHR1 SLC39A2 HBEGF ACOX2 CD24 OVOL1 STON1 NSG1 FZD1 KRT32 TMEM132C CWH43 CYP4F22 COL9A1 TRIM16 PTPRZ1 EGR1 SLC27A6 TFF1 UPP1 PPP1R3C CACNA2D3 KLF4 SCEL SCNN1B KRT6B SPINK7 GPR15LG PLK2 NMU FCER1A DMKN TST COL21A1 SERPINB1 DLX3 SASH1 SMPD2 HOPX C1orf116 MEIS2 ALOX12B PKP1 CRYL1 CD207 FAM3D RAI2 SULT1E1 TFF3 TPD52L1 IGF1 PALMD MALL KRT10 SPRR3 SFRP1 HS3ST6 HMGCS1 AREG KLK7 HSPB8 ARG1 CYSRT1 TMEM45A ZNF273 CCDC9B GUCY1A2 GJA1 CSTA MAST4 NDN LGALSL DCN KRT14 GNG11 MUC5B TNFSF9 RAB25 HIGD1A SPAG16 MGLL GYS2 KLK11 DAPL1 DEFB1 ZNF107 UBL3 HLA-DQB2 AQP3 DKK2 DNASE1L3 GPX3 ZFP36 ACP3 NPY1R CEACAM7 KRT4 RPTN RAB11A SYTL1 SLC19A2 SULT2B1 OSR2 ABTB3 C19orf33 MYL3 SLC16A7 PEG3 ATP10D JAM2 KLK8 MAFF SPINK6 LYPD3 NDRG4 CDH13 SRPX CRABP2 CRISP2 DSG3 SERPINB11 VSNL1 DEGS1 WFDC5 IL18 TCN1 RDH12 SERPINI1 SBSN A1CF MAP2K4 CALML5 TRPS1 DOK3 ST6GALNAC1 CCN5 GHR GBP6 CYP2B6 MT3 CYP4X1 TRHDE SPRR1A SDR9C7 LONRF1 PLA2G3 ABI3BP CD36 CLDN8 RLIG1 MUC5AC PIGR SCGB2A2 PRSS3 HLA-DQA1 TUBB2A CROT AQP1 NOD2 CDA FAM107A TMPRSS11D DPP6 CXCL12 TCEAL2 BCHE KIR3DS1 APOD ZNF750 TBX3 CITED2 BPIFB1 PLXDC2 ENDOU S100A7 SPINK5 ITM2A EGR2 ZSCAN31 S100A9 TGM1 PI3 CMA1 DEPTOR TUBA1A ABCA8 FABP5 ADRB2 VSIG10L RRAS BEX4 SLIT2 SGK1 ZNF662 PDGFD CLDN10 PERP EGR3 ZNF404 YOD1 HPGD WIF1 COXFA4L3 CCND1 AFDN PCDHB2 KLF8 ZNF85 SOSTDC1 HMGCR PTPRN ATP6V1C2 MAFB TMT1A GJB6 CNFN IVL MPST CRNN CREG2 DAAM1 KANK1 KLK10 ISOC1 SPRR1B TMEM79 MAL GPR176 IL1RN UPK1A DUSP1 KLK13 KLK6 SOX17 ALOX12 DPP4 SELENOP ZNF43 TGFBR3 TRIP12 SOWAHC TGM3 PDZK1IP1 GJB2 PSCA RHOD DSC2 IMPA2 TSPO PPFIBP2 CXCR2 AKR1B10 SLC16A9 SPRY1 DSP AKR1C3 SERPINB3 SLC5A1 RAB38 DPT SPINK2 NRTN EDN3 FOS VN1R1 SLC24A3 RHCG S100A14 PCP4L1 GCNT3 RHOB ZBED2 KAT2B SERPINB2 LCE3D FMO2 CLCN3 CRCT1 SPRY2 LOC100507221 PHYHIP KLK12 ZNF91 SMAGP CSTB LY6D CHST2 TTN ADAM18 CRYAB TGM5 SLPI RND3 DSCAM KRTDAP GATM DBI KRT1 CLIC3 PRSS2 TMPRSS11E
